Paper: PMC9837655
Gene lists read by software from the paper's tables and supplementary files (Rummagene). Names were converted to human gene symbols, whatever the organism studied; row order is not kept.

Column: BLOODA_ADV-2022-007541-mmc2.xlsx-Sheet1-Gene_refGene
Caption: Supplemental Table 1
Genes (23): JAK3, JAK1, JAK2, MGA, FAT4, STAT1, BCOR, ASXL3, DNMT3A, HDAC9, DDX3X, TET2, EP300, CDKN2A, MSN, ECSIT, KMT2D, KMT2C, ARID1A, STAT3, TP53, TET1, NRAS
